Gene lists read by software from the paper's tables and supplementary files (Rummagene). Names were converted to human gene symbols, whatever the organism studied; row order is not kept.

Genes (39): ADCY8, AJAP1, AKR1B10, ALDH3A1, APOLD1, CALCRL, CCND1, CES1, CHODL, CHP2, CXCL1, CXCR5, CYP24A1, DLK1, DPPA3, EFNB1, ELAVL4, ERAP2, FBLN7, FEZF2, FUT5, FZD10, GBX2, HHAT, KRT81, MMRN1, MT1F, NR2F2, PDGFA, PLAAT4, RGN, S100A6, SHISA6, SIX3, SLC44A5, TNMD, UQCR11, WNT8A, ZACN
Column: fcimb-15-1563440.nxml-Table_1-Gene

Genes (40): ACTN3, ADAM18, ARHGAP40, BRDT, CCL20, CD1C, CRIPTO, CRIPTO3, CST11, CST2, CST5, CYP2A13, EREG, FGFBP3, FOXH1, GADD45G, GPS2, HES3, HMX2, INMT, KCNH3, LEFTY1, LPL, MAGEB2, MMP24, PAEP, PCSK9, PLAAT4, PYDC1, RAB7B, SELE, SPATA31A3, SPATA31A6, SPATA31A7, SPTSSB, TMPRSS11E, TMT1A, TNF, TNFRSF6B, TNFRSF9
Column: fcimb-15-1563440.nxml-Table_2-Gene

Paper: PMC11966036
